Paper: PMC9033586 (part 2 of 6)
Source: Rummagene, which extracts columns of genes from supplementary tables. Genes are given as human symbols even where the study used another organism, and not in the table's order.

Column: 41556_2022_866_MOESM4_ESM.xlsx-5-Unnamed_43
Caption: from nine patients with a neoplasm and nodal FL samples from ten patients (Fig. **1**)  Supplementary Tables 1–23
Genes (159): ABCD4 ACKR1 ACTN1 ADGRG6 ADIRF ANGPT2 ANKRD29 ANKRD65 AP2S1 ARL4A ARL4C ASPH BASP1 BRI3 C1orf21 C7 CARMIL1 CCDC68 CCL14 CCL23 CD14 CD24 CD63 CDKN3 CEMIP2 CFI CH25H CISD1 CLDN15 CLDN5 CLEC7A CLSTN3 CNIH1 COTL1 CSF2RB CSRP2 CST3 CSTB CTHRC1 CTNNAL1 CTSC CTSH CTSS CYTL1 DENND2D DIXDC1 DNASE1L3 DSP DUSP23 EEF1B2 EGFLAM EGLN3 ENPP2 ERP29 F2R FABP5 FCGRT FKBP1A FUT7 GABRA2 GNS GP1BA GRN GSDMD GUCY1B1 HAPLN3 HHEX HLA-DQA1 HLA-DQA2 HSPB8 IGFBP7 IL1R1 IL2RG IL33 IL3RA IMP3 KIT LGALS9 LIFR LTF LY6E MADCAM1 MAP1LC3A MARCKS MEOX1 MEOX2 MGP MMRN1 MT-CO1 MT-ND3 MYH11 MYOF NARF NCEH1 NCOA7 NPC2 NR2F2 NUPR1 OLFM1 PARK7 PCBD1 PERP PHPT1 PIM3 PLA1A POLR2L PRCP PRDX4 PRXL2A PTAFR PTGDS PTGES PYCARD RAB11FIP1 RAB13 RAB3C RAI14 RAMP3 RARRES2 RASSF9 RBP5 RELL1 ROBO1 RSPO3 S100A13 SELENOM SELENOW SELP SFRP1 SH3BP5 SLC8A1 SLPI SMAD1 SNCA SNCG SPARCL1 SPHK1 SPP1 STAB1 SVIL SYT15 TACR1 TBC1D4 TESC TFPI THY1 TIMMDC1 TIMP1 TLL1 TMEM176A TMEM176B TNFSF10 TPD52L1 TPT1 TSPAN4 TSPAN7 TYMP VWF ZNF385D

Column: 41556_2022_866_MOESM4_ESM.xlsx-5-Unnamed_49
Caption: from nine patients with a neoplasm and nodal FL samples from ten patients (Fig. **1**)  Supplementary Tables 1–23
Genes (209): ACKR1 ACTR3 ADAR ANGPT2 APOL1 APOL2 APOL6 ARHGAP26 BATF3 BIRC3 BMAL2 BST2 C1R C1S CALHM6 CALR CARD16 CARMIL1 CASP1 CD164 CD24 CD47 CEBPB CEMIP2 CFB CFLAR CH25H CHMP5 CIMAP1B CISD1 CLEC7A CMPK2 CNDP2 CNP COTL1 CSRP2 CST3 CTSS CXCL10 CXCL11 CXCL9 DDX60L DHX58 DNAJA1 DTX3L DYNLT1 EIF2AK2 EIF5A ENPP2 EPSTI1 ERAP2 ETV7 FKBP11 FKBP1A FYTTD1 GBP1 GBP2 GBP3 GBP4 GBP5 GCH1 GMPR GNB4 GOLM1 GPBP1 GRINA GSDMD HAPLN3 HELZ2 HERC5 HERC6 HIF1A HLA-DRB1 HSPA5 IDO1 IFI16 IFI27 IFI35 IFI44 IFI44L IFI6 IFIH1 IFIT1 IFIT2 IFIT3 IFIT5 IFITM1 IFITM3 IL15RA IL18BP IL3RA IL4I1 IRF1 IRF7 ISG15 ISG20 JAK2 LAP3 LGALS9 LGMN LIPG LITAF LRRFIP2 LY6E MLKL MTHFD2 MX1 MX2 MYCBP2 MYD88 MYH11 MYL12A N4BP1 NARF NCEH1 NFE2L3 NMI NT5C3A NUB1 OAS1 OAS2 OAS3 OASL OPTN PARP10 PARP14 PARP9 PDIA6 PDLIM1 PHF11 PLA1A PLAAT4 PLSCR1 PML PMP22 PRELID1 PSMA3 PSMB8 PSMB9 PSME2 PTGES RAB13 RAB27A RARRES2 RBCK1 RBP5 RELL1 RIGI RIPK2 RNF114 RNF213 ROBO1 RSAD2 RTP4 S100A11 SAMD9 SAMD9L SAMHD1 SCARB2 SECTM1 SELENOM SELP SERPINB9 SERPING1 SHFL SLC15A3 SLC25A28 SOCS1 SP100 SP110 SPATS2L SPHK1 SPPL2A STAT1 STAT2 STC2 TAP1 TAP2 TAPBP TGM2 THY1 TIMP1 TLR3 TMEM176A TMEM176B TMEM54 TNC TNFSF10 TOMM5 TPM3 TPM4 TRADD TRAFD1 TRIM21 TRIM22 TRIM5 TRIM69 TYMP UBD UBE2L6 UBE2Z UPP1 USP18 VAMP5 VCAM1 WARS1 WDFY1 XAF1 ZNFX1

Column: 41556_2022_866_MOESM4_ESM.xlsx-5-Unnamed_55
Caption: from nine patients with a neoplasm and nodal FL samples from ten patients (Fig. **1**)  Supplementary Tables 1–23
Genes (213): ACKR1 ACKR3 ACTG1 ACTN1 ADAMTS1 ADAMTS4 ADAMTS9 ADGRG6 ADIRF AHNAK AKAP12 AKAP13 AKR1C1 AKR1C3 ANXA1 ARID5A ARID5B ARL4A ARL6IP1 ATF3 ATP1A1 BCAR1 BCR BMX BTG2 C2CD4B C7 CCL14 CCL2 CCN1 CCN2 CD55 CDKN1A CEBPD CHIC2 CLU CNTNAP3B CPE CPVL CPXM2 CRIM1 CSRNP1 CST3 CXCL2 CYP1B1 DAAM1 DDX21 DIXDC1 DNAJA1 DNAJB1 DOC2B DUSP23 EDN1 EEF1B2 EGR1 EIF4A1 EMP1 EPB41L3 FABP4 FABP5 FBLN2 FILIP1L FKBP11 FLNA FLNB FN1 FNIP2 FOS FOSB FOXC1 GADD45A GADD45B GJA1 GPM6A HIF1A HLA-DPA1 HLA-DPB1 HLA-DQA1 HLA-DRA HLA-DRB1 HLA-DRB5 HRCT1 HSP90AB1 HSPA1A HSPA1B HSPA8 HSPD1 HSPH1 ICAM1 IER3 IL1R1 IL6 IL6ST INSIG1 ITGB4 ITPKC JUN KDM6B KLF4 KLF6 KLF9 LDHA LDLR LGALS3 LHX6 LIMS1 LMNA LRG1 LRRC1 LRRC32 LTC4S LYST MALL MAP3K8 MAT2A MBNL1 MCL1 MCTP1 METRNL MMP28 MMRN1 MPZL2 MT-ND1 MT-ND2 MT2A MYADM MYC MYOF NAMPT NCOA7 NDRG1 NET1 NFKBIA NFKBIZ NNMT NOLC1 NOP56 NR2F2 NRN1 NRP2 NUAK1 PALLD PALMD PCDH19 PDIA5 PDK4 PDLIM4 PERP PGM5 PIM1 PIR PLAC9 PLAT PLSCR4 PNP POSTN PRXL2A PTMS PTPRE RAB11FIP1 RAB3C RALGAPA2 RALGDS RGS16 RHOU S100A10 SELE SELP SEMA6A SERPINB1 SESN3 SHC1 SLC1A5 SLC25A25 SLC38A2 SLC4A7 SNCG SOCS3 SOD2 SPRY1 SRSF5 STC1 TAGLN TFPI TGFBR3 TGM2 THBD THBS1 TIMP1 TLL1 TM4SF1 TMEM70 TMT1A TMTC1 TNFAIP3 TNFRSF10D TNFRSF12A TNFRSF1A TPD52L1 TPM4 TRIB1 TSHZ2 TUBB4B TUBB6 UGP2 UPP1 VCAM1 VCAN VMP1 VWF YBX3 ZFP36 ZNF385D

Column: 41556_2022_866_MOESM4_ESM.xlsx-6-Unnamed_1
Caption: from nine patients with a neoplasm and nodal FL samples from ten patients (Fig. **1**)  Supplementary Tables 1–23
Genes (56): A2M ACE ALPL APLNR APP ARL6IP5 BTNL9 CAVIN3 CD320 CD74 CLEC14A COL15A1 COL4A1 CXCL12 ENG FAM167B FCN3 FLT1 GIMAP1 GIMAP4 GIMAP7 GJA4 HEG1 HSPG2 IGFBP7 ITGA1 ITM2B KDR MGP MLEC NHERF2 NOSTRIN NPDC1 PIK3R3 PLPP1 PLPP3 PLVAP PODXL RAMP2 RAMP3 RBP7 RGCC RNASE1 SLCO2A1 SLFN5 SORBS2 SOX18 SPARC TCIM TMEM204 TMEM88 TNFSF10 TXNIP VSIR VWA1 VWF

Column: 41556_2022_866_MOESM4_ESM.xlsx-6-Unnamed_6
Caption: from nine patients with a neoplasm and nodal FL samples from ten patients (Fig. **1**)  Supplementary Tables 1–23
Genes (227): ABHD5 ACKR1 ACTG1 ADAMTS1 ADAMTS4 ADAMTS9 ADM AKAP12 AKIRIN1 AMD1 ANGPT2 ARID5A ARL5B ARL6IP1 ASXL1 ATF3 ATF4 B3GNT5 BAG3 BCL3 BHLHE40 BIRC3 BRD2 BTG1 BTG2 BTG3 BZW1 C11orf96 C2CD4B CBX4 CCL2 CCN1 CCNL1 CDC42EP3 CDKN1A CEBPB CEBPD CHD1 CITED2 CKS2 CLK1 COQ10B CSRNP1 CYCS DDIT3 DDX21 DDX3X DDX5 DIS3 DNAJA1 DNAJB1 DNAJB6 DNAJB9 DNTTIP2 DUSP5 EGR1 EGR3 EIF1 EIF4A1 EIF4A3 EIF5 ELOC EMP1 FAM133B FOS FOSB FOSL2 FOXC1 FTH1 FTL FUS GADD45B GNAI3 GTF2B H2AX H2AZ1 H3-3B HAPLN3 HBEGF HES1 HEXIM1 HIF1A HNRNPA0 HNRNPA2B1 HNRNPAB HNRNPF HNRNPU HSP90AA1 HSP90AB1 HSPA1A HSPA1B HSPA8 HSPD1 HSPE1 HSPH1 ICAM1 ID3 IDI1 IER2 IER3 IER5 IER5L IFRD1 ING1 INSIG1 INTS6 IRF1 JUN JUNB JUND KDM6B KLF10 KLF4 LACTB LDHA LDLR LITAF LMNA LRG1 MAFF MAP1LC3B MAP3K8 MAT2A MCL1 MIDN MLF1 MSX1 MT1X MT2A MTHFD2 MYADM MYC NAMPT NASP NCOA7 NFIL3 NFKBIA NFKBIZ NNMT NOLC1 NPM1 NR4A2 NSUN6 NUFIP2 NXT1 ODC1 PABPC1 PCF11 PDLIM1 PHLDA1 PLAUR PNP PPP1R10 PPP1R15A PPP1R15B RAB5A RALGDS RBBP6 RBM8A RCAN1 REL RGS16 RND1 RPGR RSRP1 SAP18 SAT1 SDCBP SEPHS2 SERTAD1 SERTAD3 SFPQ SLC1A5 SLC25A25 SLC25A5 SLC2A3 SLC38A2 SNAI1 SOCS1 SOCS3 SOD2 SOX17 SPRY1 SPTY2D1 SRSF2 SRSF3 SRSF5 SRSF7 TAF7 TCP1 THBD TIFA TIPARP TM4SF1 TMEM70 TNFAIP3 TNFRSF10D TOB1 TOPORS TRA2B TRIB1 TSC22D2 TSPYL2 TUBA1B TUBA1C TUBB2A TUBB4B UBB UBC UBE2D3 UBE2S UGCG UPP1 VMP1 WSB1 XBP1 YBX3 YME1L1 YRDC ZC3H12A ZC3HAV1 ZFAND2A ZFAND5 ZFP36 ZFP36L1 ZNF267 ZNF385D

Column: 41556_2022_866_MOESM4_ESM.xlsx-6-Unnamed_12
Caption: from nine patients with a neoplasm and nodal FL samples from ten patients (Fig. **1**)  Supplementary Tables 1–23
Genes (212): ADAMTS1 ADAMTS4 ADAMTS9 ADM AKAP12 AKIRIN1 AMD1 ANGPT2 ARID5A ARL5B ARRDC3 ATF3 ATF4 BAG3 BIRC3 BMP2 BRD2 BTG1 BTG2 BTG3 BZW1 C2CD4B CBX4 CCL2 CCN1 CCNL1 CDC42EP3 CDKN1A CEBPB CEBPD CH25H CKS2 CNKSR3 COQ10B CSRNP1 CXCL2 CXCL3 CYCS CYP1B1 DDIT3 DDX21 DDX3X DDX5 DLC1 DNAJA1 DNAJB1 DNAJB4 DNAJB6 DNAJB9 DUSP2 DUSP5 EFNB2 EGR1 EGR3 EHD1 EIF1 EIF4A1 EIF4A3 EIF5 ELOC EMP1 EPOP FAM133B FAM53C FOS FOSB FOSL2 FOXC1 FUS G0S2 GADD45B GJA1 GNAI3 GTF2B H2AX H2AZ1 H3-3B HBEGF HERPUD1 HES1 HEXIM1 HIF1A HNRNPAB HNRNPF HSP90AA1 HSP90AB1 HSPA1A HSPA1B HSPA8 HSPD1 HSPH1 ICAM1 ICAM4 ID3 IDI1 IER2 IER3 IER5 IER5L IFRD1 IL6 ING1 INSIG1 INTS6 IRF1 JUN JUNB JUND KDM6B KLF10 KLF4 LACTB LDLR LITAF LMNA LRG1 MAFF MAP1LC3B MAP3K8 MAT2A MCL1 MIDN MLF1 MT2A MTHFD2 MYADM NAMPT NCOA7 NFE2L2 NFIL3 NFKBIA NFKBID NFKBIZ NNMT NOLC1 NR4A1 NR4A2 NRARP NSUN6 NUFIP2 ODC1 PABPC1 PDLIM1 PHLDA1 PMAIP1 PNP PNPLA8 PNRC2 PPP1R10 PPP1R15A PPP1R15B RAB5A RALGDS RBBP6 RCAN1 REL RGS16 RND1 RSRP1 SAT1 SAV1 SDCBP SELE SERPINB9 SERTAD1 SERTAD3 SFPQ SLAMF1 SLC25A25 SLC2A3 SNAI1 SOCS1 SOCS3 SOD2 SOX17 SRSF2 SRSF7 TAMALIN THBD TIFA TIPARP TM4SF1 TMEM70 TNFAIP3 TNFRSF10B TNFRSF10D TOB1 TRIB1 TRIM16 TSC22D1 TSC22D2 TSPYL2 TUBA1C TUBB4B UBC UBE2D3 UBE2S UGCG UPP1 VCAM1 VMP1 WSB1 WTAP XBP1 YBX3 YME1L1 ZBTB10 ZC3H12A ZC3HAV1 ZFAND5 ZFP36 ZNF267

Column: 41556_2022_866_MOESM4_ESM.xlsx-6-Unnamed_17
Caption: from nine patients with a neoplasm and nodal FL samples from ten patients (Fig. **1**)  Supplementary Tables 1–23
Genes (23): A2M ADAM15 APLNR CD320 COL15A1 FLNA GIMAP1 GIMAP4 GIMAP7 HSPG2 HYAL2 KDR MMRN2 NKTR PLVAP RAMP2 RAMP3 RNASE1 SLFN5 SOX18 THY1 TXNIP VWF

Column: 41556_2022_866_MOESM4_ESM.xlsx-8-Unnamed_1
Caption: from nine patients with a neoplasm and nodal FL samples from ten patients (Fig. **1**)  Supplementary Tables 1–23
Genes (90): ACKR4 AKAP12 AKR1C1 AKR1C2 ALDH3A2 ANXA1 ARID5B ARL6IP1 BGN BMX CASP4 CCL2 CCN1 CCN2 CD59 CEBPD COLEC12 CPE CSGALNACT1 CTSD CTSZ CYB5R3 CYP4X1 DKK3 DOK5 EDN1 EFEMP1 EFNA1 EMCN EXOC6 FABP4 FABP5 FAM43A FHL1 FOXC2 GAS6 GASK1B GIMAP7 GJA4 GPM6A GPR146 HERC2 HRCT1 ID1 ID3 ITM2B KLHL4 LDB2 LMO2 MAFB MAOA MDFIC METRNL MGP MGST3 MMRN1 MT1E MT2A MZT2A NEXN NUDT4 PDCD4 PDLIM3 PLAAT4 PLSCR4 PROCR RAMP3 ROBO4 SCNN1B SELP SOX18 SRGAP3 SRPX STXBP6 TFPI TGM2 THBS4 THEM6 TM4SF1 TMEM100 TPT1 TSC22D1 TXNIP UBR3 UGP2 VWF WARS1 WSB1 WWTR1 ZFP36L2

Column: 41556_2022_866_MOESM4_ESM.xlsx-8-Unnamed_7
Caption: from nine patients with a neoplasm and nodal FL samples from ten patients (Fig. **1**)  Supplementary Tables 1–23
Genes (106): ACKR3 ACKR4 ACKR5 ADAMTS4 ALDH1A3 ANKRD1 BACE2 BAMBI BMP2 BMX C12orf75 C2CD4B CALD1 CCDC3 CCL2 CD200 CD34 CD74 CITED4 CLDN5 CNN3 COL12A1 COL4A1 COL4A2 CR1L CX3CL1 DHRS3 EGR3 F2RL3 FAM43A FJX1 FMOD FN1 FRMD4A GDF10 HAPLN3 HIF1A HIVEP1 HSPA1A HSPE1 IGFBP2 IL32 IL34 IL3RA IRF8 JAG1 LAP3 LAPTM4B LGALS1 MAP1LC3A MAP3K8 MATN2 MCTP2 MEDAG MEIS2 MSC MT2A MYC MYH10 NEXN NFE2L3 NNMT NTS NUDT4 OLFM1 PBX1 PCDH15 PDLIM5 PIM3 PLA1A PLA2G4C PNP PRPSAP1 PTGS2 RAI14 RALB RCAN1 RELB REXO2 RGS16 RGS3 RHOB RNF19B RRAS SCUBE2 SELENOM SERPINE1 SH3BP5 SIPA1L1 SPHK1 TGFA TGFB2 THBD THBS1 TMEM70 TNC TNFAIP3 TNIP2 TSPAN15 TSPAN7 TTC9 UBD UNC5B VSIR VWA1 WARS1

Column: 41556_2022_866_MOESM4_ESM.xlsx-8-Unnamed_13
Caption: from nine patients with a neoplasm and nodal FL samples from ten patients (Fig. **1**)  Supplementary Tables 1–23
Genes (687): ABCC3 ABHD17C ACHE ACKR1 ACSL4 ACVRL1 ADAM23 ADAM9 ADAMTS4 ADI1 ADM2 AGFG1 AGTRAP AHCYL1 AIF1 ALOX5 ALOX5AP ANKRD10 ANO9 ANXA6 ANXA7 AOC3 AP2S1 APLP2 ARGLU1 ARL4C ARL5B ARPC2 ARPC5L ARRDC3 ASAP1 ASPH ATF3 ATF4 ATF5 ATG2A ATOX1 ATP1A1 ATP2B1 B3GNT2 B4GALT1 BAG3 BASP1 BATF BAZ1A BCL3 BCLAF1 BHLHE40 BIN1 BIRC3 BLOC1S6 BMAL2 BMP2 BMP2K BRD2 BRI3 BST2 BTG3 BTN2A2 BTNL9 C11orf96 C12orf57 C1QL2 C1QTNF1 C1R C1RL C1S C2 C2CD4B C3 C7 CADM1 CADM3 CALHM6 CALR CARHSP1 CARMIL1 CASP3 CAST CBX4 CCDC71L CCL14 CCL20 CCNG2 CCNI CCNL1 CD14 CD209 CD274 CD4 CD40 CD44 CD68 CD74 CD81 CD93 CD99 CDC42EP4 CDKN1A CDYL CEBPB CEBPZ CEMIP CEMIP2 CEP135 CEP19 CETP CHCHD6 CHCHD7 CHD1 CHL1 CHMP1B CHRNA3 CHST2 CIMAP1B CISD1 CITED2 CKS2 CLEC10A CLEC1A CLEC2B CLEC4G CLEC4M CLIC1 CLIC2 CLK1 CLPTM1 CLSTN3 CLTA CLU CMIP CNP COL6A1 COL6A2 COL8A2 COQ10B COTL1 CPEB2 CR1 CREBRF CRHBP CRK CSF1 CSF2RB CSNK1A1 CSRNP1 CSRP2 CSTB CTSC CTSH CTSS CXCL1 CXCL2 CXCL3 CXCL5 CXCL8 CYB5A CYCS DAB2 DAPK1 DDIT3 DDX21 DDX3X DDX5 DERL1 DHRS7B DLC1 DLL1 DNAJA1 DNAJB1 DNAJB6 DNAJC21 DNAJC7 DOCK10 DSC2 DSE DSP DUSP1 DUSP5 EFHD2 EFNB2 EGFL7 EGFR EGLN3 EGR1 EHD1 EHD4 EIF1 EIF4A1 EIF4A3 EIF5 ELOC EMB EMID1 EMILIN1 EMILIN2 ENPP2 EPAS1 EPOP EPS8 EPSTI1 ERICH1 ERN1 ERO1B ERRFI1 ERVK3-1 ETF1 ETS2 ETV3 EVA1C EZR F8 FADS1 FAM133B FAM3B FAM53C FERMT2 FERMT3 FEZ2 FGFR1OP2 FIBIN FKBP1A FKBP5 FOS FOSB FOSL2 FOXO3 FTH1 FTL FUS FUT7 FZD8 GADD45A GADD45B GALNT1 GAS1 GATA6 GCA GFOD2 GIPC3 GMPR GNAI3 GNAL GNS GOLGB1 GP1BA GPATCH2L GPR137 GPSM3 GPX4 GRINA GRN GSDMD GTF2B GUCY1B1 H1-2 H2AC6 H2AJ H2AX H2AZ1 H3-3B HAPLN3 HAPSTR1 HAS2 HCLS1 HERPUD1 HES1 HEXIM1 HIPK2 HLA-DPA1 HLA-DPB1 HLA-DQB1 HLA-DRA HLA-DRB1 HLA-DRB5 HMGB2 HMGCS1 HMGXB4 HMOX1 HNRNPC HNRNPF HNRNPU HPSE HS3ST3B1 HSD17B11 HSD17B14 HSP90AA1 HSP90AB1 HSPA1A HSPA1B HSPA2 HSPA8 HSPB8 HSPD1 HYI ICAM1 ICAM2 ICAM4 ID2 IDI1 IER2 IER3 IER5 IFI27L2 IFNGR1 IFNGR2 IFRD1 IGF1 IGFBP3 IL1R1 IL27RA IL2RG IL33 IL34 IL3RA IL4I1 IL4R IL6 IL6ST IL7 ING1 INSR INTS6 IRF1 IRF8 IRX3 ITGA1 ITM2C ITPKC JAK1 JAK2 JAK3 JUN JUNB JUND KBTBD2 KDM5B KDM6B KIFAP3 KLF6 KLF7 LACTB LAP3 LASP1 LCP2 LDHB LDLR LGALS9 LGMN LIFR LIMA1 LIMK2 LIN7A LITAF LIX1L LMBR1L LMO4 LOXL1 LRG1 LRIG3 LRRFIP2 LTBP2 LTF LY96 LYZ MAF MAML2 MAP1LC3B MAP2K3 MAP3K13 MAP3K20 MARCKS MARCO MAST4 MAT2A MATN2 MCAM MCC MCL1 MDH1 MEOX2 MFF MFHAS1 MGAT1 MGAT2 MIDN MLF1 MMD MMP9 MPZL1 MSANTD3 MSX1 MT1X MYLIP MYO1B N4BP2L1 NABP1 NAMPT NASP NAV1 NAV2 NBEAL2 NCEH1 NCOA7 NENF NEU1 NFE2L2 NFIL3 NFKB1 NFKB2 NFKBIA NFKBIE NFKBIZ NINJ1 NNMT NOLC1 NOS2 NPC2 NR3C1 NR4A2 NRIP1 NRN1 NUFIP2 NUPR1 OSER1 OSMR OTULIN P4HB PABPC1 PAPLN PAPSS1 PCF11 PDCD1LG2 PDE6G PDIA5 PDLIM1 PF4 PFN1 PGF PGS1 PHLDA2 PIGX PIK3C2A PIK3R1 PIM1 PIM3 PISD PITPNC1 PLA2G5 PLAT PLAUR PLCXD3 PLEK PLEKHO1 PLEKHO2 PLGRKT PLIN2 PLSCR1 PLVAP PLXNA1 PMP22 PNPLA8 PNRC1 PNRC2 POGLUT1 POLR2A PPARD PPIF PPP1R10 PPP1R15A PPP1R15B PPP1R18 PRCP PRDM2 PRDX1 PRRC2C PSD3 PSEN2 PTGDS PTGER4 PTGES PTGES2 PTGR1 PTGS2 PTPN12 PTPRK PYY RAB10 RAB13 RAB21 RAB27A RAB32 RALGDS RAMP1 RAP1B RAP2B RAPGEF5 RARRES2 RASEF RASGEF1A RBBP6 RBM39 RBM47 RBM8A RBMS1 RBP5 RBPMS RCL1 RDH10 REL RELB RELL1 RFTN1 RLF RLIM RND3 RNF145 RNF19A RNF19B RNH1 ROBO1 RRAD RSRP1 RTN1 RYBP S100A11 S100A13 S100A3 S100A4 S100A6 SAT1 SBNO2 SCARA3 SDCBP SDF4 SELE SELENOK SELENOM SELENOP SEMA3A SEMA4A SEMA4C SEMA5A SERPINB9 SERPING1 SERPINH1 SERTAD1 SFPQ SFT2D1 SH3BGRL SH3GLB1 SHTN1 SLAMF1 SLC25A44 SLC2A3 SLC30A7 SLC4A7 SLC7A8 SLCO5A1 SLFN5 SMAP2 SMC4 SMCO4 SNN SNX2 SOCS1 SOCS3 SOD2 SOX7 SPARC SPARCL1 SPATS2L SPIB SPPL2A SPRED1 SQLE SQSTM1 SRGAP1 SRGN SRRM2 SRSF1 SRSF2 SRSF3 SRSF4 SRSF5 SRSF7 SSPN ST3GAL4 STAB1 STAT3 STC2 STX3 STX4 SUB1 SV2A SVIL SYNJ2 TAF1B TAGLN2 TAMALIN TANK TCEAL3 TCEAL9 TFPI2 TGFBR3 THY1 TIFA TIMMDC1 TIMP1 TIMP3 TIPARP TLCD1 TM7SF3 TMEM163 TMEM176A TMEM176B TMEM217 TMEM237 TMEM70 TMSB4X TNC TNFAIP2 TNFAIP3 TNFAIP8 TNFRSF10B TNFRSF10D TNFRSF1A TNFRSF1B TNFRSF4 TNFRSF9 TNFSF10 TNIP2 TNS3 TOMM5 TOP1 TP53BP2 TPP1 TRA2B TRADD TRAF1 TRIB3 TRIM24 TRIP10 TSPAN7 TSPYL2 TTL TUBA1B TUBA1C TUBB2A TUBB4B TYMP UBB UBC UBD UBE2D3 UBE2S UBL3 UGCG UPP1 VAPA VASN VCAM1 VEGFA VWA1 WBP11 WHRN WTAP XBP1 YAP1 YBX3 YES1 YME1L1 YWHAB ZBTB7A ZC3H12A ZEB1 ZEB2 ZFAND5 ZFP36L1 ZHX2 ZNF267 ZNF385B ZNF385D ZNF451 ZNF503 ZNF593 ZNF787

Column: 41556_2022_866_MOESM4_ESM.xlsx-8-Unnamed_19
Caption: from nine patients with a neoplasm and nodal FL samples from ten patients (Fig. **1**)  Supplementary Tables 1–23
Genes (123): ACKR3 ACKR4 ADAM15 ADAMTS1 ADAMTS6 ADIRF AGRN AP1S2 APP BCAM BMX CALCRL CAV1 CCDC3 CD320 CD55 CD9 CDH13 CPXM2 CYP1B1 CYYR1 DECR1 DKK3 DNASE1L3 DSTN EMP2 ENDOD1 FBLN2 FLNB FLRT3 FXYD5 GJC2 GLUL GUK1 HEG1 HOXD8 HOXD9 HRCT1 HS3ST1 HTR2B HYAL2 IFI27 IFI6 IGFBP5 ITGA6 ITGA9 ITGB4 ITM2B ITPR2 LAPTM5 LDB2 LMO2 LTBP4 LTC4S LYVE1 MAP1B MDFIC MESD MET MFAP4 MGP MMRN2 MRAS MSRB3 MT-CYB NEO1 NET1 NFATC1 NHERF2 NPDC1 NPPC NT5E NTS NUDT4 PALMD PECAM1 PGM5 PLA2G4A PLAC9 PLAT PLPP1 PLXND1 PODXL PPIC PRELP PROCR PTGS1 RALGAPA2 RAMP2 RAMP3 RASSF9 RCAN1 RNASE1 RUVBL1 S100P SBSPON SEC11C SEMA3D SERPINB1 SFRP1 SGK1 SLC29A1 SLC40A1 SLC44A2 SLC6A6 SLCO2A1 SLPI SNCG SPTAN1 SPTBN1 STOM SYNE1 SYNE2 TBC1D4 TC2N TCTN3 TGM2 TIMP1 TMOD1 TMT1A TNXB TSHZ2 UNC5B

Column: 41556_2022_866_MOESM4_ESM.xlsx-8-Unnamed_25
Caption: from nine patients with a neoplasm and nodal FL samples from ten patients (Fig. **1**)  Supplementary Tables 1–23
Genes (96): A2M ABI3BP AHNAK AKAP12 ANGPT2 ANXA1 APLP2 APOD ARL6IP1 ATP5F1E C1orf21 C6orf141 CAVIN2 CCL21 CD36 CHRDL1 CLEC2B COL4A1 CREB5 DBN1 DST DUSP6 EMCN EMP1 EPB41L2 F2R FABP4 FAM107B FGL2 FHL1 FILIP1 FLT4 FSCN1 FXYD6 GJA1 GNAS GNG11 GPATCH2 GPM6A HOMER3 HTRA1 IGF1 KDR KLF6 LAMA4 LGALS1 LIMS1 LMNA LOX LYVE1 MAF MAGI1 MAP1B MAP4K4 MGLL MMRN1 MPP7 MT-ND4L MT-ND5 MYADM NID1 NKTR NR2F1 NRP2 PDE2A PDPN PGM2L1 PHLDA1 PPFIBP1 PRSS23 PRXL2A PTX3 PXDN PXMP2 RELN RHOJ S100A10 SCN3B SCNN1B SELENOP SLC38A1 SLC38A2 SMTN SNTB2 SPRY1 STAB2 SYNE1 SYNM TCF4 TFF3 TFPI TM4SF1 TM4SF18 TUBA1A UTRN VWF

Column: 41556_2022_866_MOESM4_ESM.xlsx-8-Unnamed_31
Caption: from nine patients with a neoplasm and nodal FL samples from ten patients (Fig. **1**)  Supplementary Tables 1–23
Genes (252): ABI3 ACAT1 ADAM19 ADAMTS1 ADAMTS6 ADCY4 ADIRF ADSS2 AGRN AKR1B1 AKR1C1 AKR1C3 ALCAM ALKBH7 ANGPTL2 ANXA5 APCDD1 APEX1 ARHGAP10 ARL15 ATP1A1 ATP1B3 ATP5F1B ATP5MC3 ATP6V1F BEX3 BEX4 BEX5 C1QBP CALM1 CAMK1 CAMK2D CAV1 CAVIN1 CCDC141 CCND1 CD200 CD24 CD320 CD9 CDC25B CDC42EP5 CDKN1C CDKN2D CEP85L CLDN11 COBLL1 COL18A1 COL6A2 COX20 COX7A2 COX7B COX7C COXFA4 CRIP1 CRIP2 CSRP2 CTSH CTSL CXXC5 CYB5B CYBA CYP1B1 DAAM1 DCTPP1 DDAH2 DECR1 DIXDC1 DKK3 DPP4 DSTN DTX1 ECSCR EMP2 ENTPD1 EPHX1 EPS8L1 ESAM FAM3C FBXO34 FDX1 FGF18 FGL2 FUNDC2 FZD10 GAPDH GDF10 GFUS GLUL GOLIM4 GSN GSTM3 H3-3A HES4 HIGD2A HIP1 HMGB3 HNRNPA1 HOXD10 HOXD8 HOXD9 HPCAL1 HS3ST1 HSPA12B HSPA2 HYAL2 IER5 IFI27 IRX3 IRX5 ISYNA1 ITGA6 ITGA9 ITGB4 KCNJ2 KCNN3 KDR KIF21A KLF2 LAMTOR5 LGALS3 LIMD2 LTBP3 LTBP4 LYRM1 MDFIC MDK MGST2 MID1 MPC1 MPP7 MRAS MRGPRF MRPS6 MT-CYB MTURN MYL6B NAV1 NDUFB2 NDUFB4 NEO1 NET1 NFAT5 NFATC1 NICOL1 NPPC NRGN NRN1 OAF ODC1 OPTN OSBPL1A PALM PALMD PCCA PDE1A PDIA4 PDPN PELI2 PHF14 PIK3C2G PKM PLAC9 PLPP1 PLPP3 PM20D1 PMP22 POLB POLR2L PPIA PPP1R12A PPP1R14B PPP1R2 PRKAA2 PROX1 PSIP1 PSMB5 PTMS PTPN3 RADIL RAP1A RBM18 RCAN1 RPAIN RUSC1 S100A10 S100A4 S100P SBSPON SCG3 SEC11C SEC61A1 SERINC5 SESN3 SFXN3 SGK1 SHC2 SLC12A2 SLC16A7 SLC25A6 SLC41A1 SLC44A2 SLC5A3 SLC6A6 SLC7A1 SLPI SMAGP SMARCA2 SMIM10L1 SNCG SOCS6 SOX4 SRGAP3 SSBP4 STMN1 STX18 SVIP SYT1 TANC2 TBC1D4 TCEAL2 TCEAL9 TCTN3 TFF3 THBS4 THSD1 TIMM13 TMOD1 TMSB10 TMTC1 TNXB TP53I3 TPBG TPD52L1 TSPAN2 TSPAN4 TSPO TTN TUBA1A TUBB TULP4 UQCRB UQCRH VKORC1L1 VSNL1 WLS WNK1 WNT2 WNT4 ZDHHC17 ZIC2 ZMYND8

Column: 41556_2022_866_MOESM4_ESM.xlsx-8-Unnamed_37
Caption: from nine patients with a neoplasm and nodal FL samples from ten patients (Fig. **1**)  Supplementary Tables 1–23
Genes (251): A4GALT ADAM22 ADD3 ADGRF5 ADM AGAP1 ALCAM ALDH1A2 AMD1 ANGPT2 ANO10 ANXA1 ANXA5 AP3S1 APOD ARHGAP29 ARHGEF9 ARID5A ARL4A ATP1B3 ATP6V1F BAALC BIK BTBD3 BTG1 C12orf57 C17orf58 CALCOCO2 CALM2 CAMK1 CAV2 CCDC141 CCDC80 CD200 CD99 CDC42EP5 CDKN1C CDKN2D CHRDL1 CLDN11 CLDN5 CLEC14A CNTN4 COL6A2 COL8A1 COX8A CPT1A CRIP1 CRIP2 CST3 CSTB CYB5A CYBA DDR2 DDX10 DEGS2 DEPP1 DIAPH2 DMKN DNAJB1 DOCK9 DPP4 DSEL DSTN DUSP2 DUSP6 EBPL ECHDC2 EDNRB EEF1D EFNA1 EFNB2 EIF1B EMP1 EMP2 EPB41 EPN2 ETS1 FAM107B FBXO25 FBXO34 FGD6 FMNL2 FOS FOSB FOXC2 FOXP1 GADD45A GATA2 GFUS GGT5 GIMAP1 GIMAP7 GJA4 GLUD1 GPSM3 GSTM3 GUCY1A1 H1-10 H2AJ H3-3A H3-3B HES1 HES4 HGF HLA-B HLA-C HLA-F HMGN2 HSPA1A HSPB1 ID1 ID3 IFI27 IFI27L2 IFI6 IGSF8 IRF1 ISG15 ITGA6 JUN JUNB JUND KHDRBS3 KLF2 KLF4 KRT18 LAYN LGALS3 LHFPL6 LRATD1 LRRFIP1 LY6E LYSMD2 MAOB MCUB MID1 MIMS2 MME MPG MSMP MTUS1 MYADM MYLIP NAV1 NAXE NBAS NBL1 NENF NT5C NUDT9 OAZ1 ODC1 OPTN PACSIN2 PAQR8 PAWR PCDH17 PDXK PEA15 PEG10 PELI2 PERP PFKL PGRMC1 PHLDA1 PKM PLAAT3 PLAC9 PLCB4 PLEC PLP2 PLPP1 PMEPA1 POF1B PPP1R14B PPP1R9A PPP3CA PREX2 PROCR PRXL2A PSMB8 PSMB9 PTMS PTPN14 PTPRE RAB11A RAB11FIP1 RAB32 RADIL RAI2 RAP1A RASD1 RASSF8 RBMS3 RCSD1 RGL1 ROBO3 S100A10 S100A4 SAT1 SCG3 SCN3B SCPEP1 SELENOW SERINC5 SERPINB1 SGCE SLC24A1 SLC41A1 SLPI SMAD1 SNCA SOCS2 SORBS1 ST6GALNAC3 STAT1 STX18 STXBP6 SV2C SWAP70 SYNM TCTN3 TES TGFB1I1 TGFB3 TGFBR3 THBS4 THSD1 TLE5 TMX4 TNFRSF4 TP53I11 TRIM16 TSC22D1 TSPAN14 TSPAN5 TSPAN6 TSPO TTN TUBB4B TXNRD2 UACA UCP2 VIM VPS36 WLS WNT4 YBX3 ZBTB20 ZNF706

Column: 41556_2022_866_MOESM4_ESM.xlsx-9-Unnamed_1
Caption: from nine patients with a neoplasm and nodal FL samples from ten patients (Fig. **1**)  Supplementary Tables 1–23
Genes (194): ACHE ACVRL1 ADAMTS4 ARID4B ARID5A ARRDC3 ASXL1 ATF3 ATF4 ATP1A1 ATP2B1 BAG3 BAZ1A BIRC3 BMP2 BRD2 BTG1 BTG2 C11orf96 C2CD4B C3 C7 CCL20 CCL21 CCNL1 CD40 CD44 CD83 CDH11 CDKN1A CHD1 CKS2 CLK1 CLU COL6A2 CSF2RB CSF3 CSRNP1 CXCL1 CXCL2 CXCL3 CXCL5 CXCL8 DCN DDIT3 DDX21 DDX3X DDX5 DLC1 DNAJA1 DNAJB1 DNAJB6 DUSP5 EDNRB EFNB2 EHD1 EIF1 EIF4A3 EIF5 FILIP1L FOS FOSB FOXC1 FUS GADD45A GADD45B GEM GPATCH2L GTF2B H2AZ1 HAPLN3 HAS2 HBEGF HERPUD1 HES1 HEY1 HLA-DRA HLA-DRB1 HMGCS1 HPSE HSP90AA1 HSP90AB1 HSPA1A HSPA2 HSPA8 HSPH1 ICAM1 ICAM4 IDI1 IER2 IER3 IER5 IL32 IL4I1 IL6 IRF1 IRF8 JUN JUNB JUND KDM6B KLF4 LACTB LDLR LITAF LMNA MAFF MAP1LC3B MCL1 MIDN MLF1 MMP9 MSX1 MT1X MYLIP NAMPT NCEH1 NDRG1 NFE2L2 NFKBIA NFKBIZ NR4A1 NRIP1 OSMR PABPC1 PCF11 PELI1 PF4 PGF PHLDA2 PLA2G5 PNP PNPLA8 PNRC1 PPP1R10 PPP1R15A PPP1R15B PTGS2 RAB27A RALGDS RASEF RBBP6 RDH10 REL RND3 RNF19B RRAD RSRP1 S100A3 S100A4 SAT1 SELE SERPINB9 SERTAD1 SFPQ SLAMF1 SLC2A3 SLC4A7 SLCO5A1 SNN SOCS1 SOD2 SOX7 SPIB SQLE SRGN SSH1 STC2 SYNJ2 TIFA TIPARP TNC TNFAIP2 TNFAIP3 TNFAIP8 TNFRSF10D TNFRSF12A TNFRSF9 TP53BP2 TRAF1 TSC22D2 TUBA1C TUBB4B UBE2S VASN VCAM1 VEGFA VIM WTAP XBP1 YBX3 ZC3H12A ZFP36 ZNF267

Column: 41556_2022_866_MOESM4_ESM.xlsx-9-Unnamed_6
Caption: from nine patients with a neoplasm and nodal FL samples from ten patients (Fig. **1**)  Supplementary Tables 1–23
Genes (80): ACTG1 ARPC3 ATP5F1E ATP5MC2 BASP1 BHLHE22 BRI3 CCL14 CD59 CLEC2B CLEC4G CLEC4M COTL1 COX5B COX6B1 COX6C COX7C CR2 CSTB CXADR DAB2 EID1 FABP5 GIMAP1 GIMAP4 GIMAP7 GLUL GMFG GNG11 GUK1 HINT1 HSPG2 IL33 LGALS3 LGMN LILRB5 LMO2 LYVE1 LYZ MARCO MEOX2 MGST3 MRC1 MYL12B MYL6 NDUFB10 NDUFB7 NR2F2 NUPR1 OST4 PDE6G PHACTR2 POLR2L PPFIBP1 PXMP2 RAB11A RAMP2 RBP1 REXO2 RHOA S100A10 S100A16 SELENOP SELENOW SERF2 SH3BGRL SH3BGRL3 SOX18 STAB2 TBX1 TFF3 TFPI TM4SF18 TMSB10 TXNIP UGP2 UQCR11 UQCRB VAMP5 VWF

Column: 41556_2022_866_MOESM4_ESM.xlsx-10-Unnamed_1
Caption: from nine patients with a neoplasm and nodal FL samples from ten patients (Fig. **1**)  Supplementary Tables 1–23
Genes (356): ABI3BP ABL1 ABL2 ABLIM1 ACAA2 ACKR3 ACKR4 ACSL3 ADAM9 ADAMTS16 ADAMTS5 ADAMTSL4 ADD3 ADGRD1 ADI1 AGTRAP AHNAK AIF1L AKAP12 ALDH1A3 ANOS1 ANTXR1 ANXA1 ANXA2 ANXA4 AOX1 APBB1IP APP ARHGAP20 ARHGAP21 ARL4D ARL6IP5 ASPN ATP2B1 AXL BAG2 BASP1 BDKRB2 BIN1 BZW1 C12orf75 C17orf58 C1QTNF3 C1QTNF4 CAB39L CADM3 CALU CAST CBLB CBR3 CCDC186 CCDC80 CCN5 CD24 CD248 CD34 CD55 CD99 CDC42EP2 CDKN1C CELF2 CERCAM CFD CHL1 CHRDL1 CILP CKAP4 CLDN11 CLEC3B CLIC1 CLIP1 CMTM3 CNTN4 COL12A1 COL1A1 COL1A2 COL3A1 COL5A1 COL6A3 COMT CPE CPQ CPXM2 CREB5 CSF1 CST3 CTSH CUTC CYBRD1 CYP4B1 DACT2 DBN1 DCLK1 DCN DDAH2 DEFB1 DIAPH1 DLGAP4 DNM1 DOCK4 DPP4 DPYSL3 DRAM1 DST DUSP1 EBF2 ECM1 EFEMP1 EGR3 ELN EMILIN2 EMP3 EPB41L3 F10 FAM114A1 FAM180B FBLN1 FBLN2 FBN1 FERMT2 FGF18 FGF2 FGFR1 FLNB FLNC FLRT2 FN1 FNDC5 FSTL1 FYN GABARAPL1 GADD45G GALNT12 GALNT15 GAS1 GAS7 GFPT2 GJA1 GLIPR2 GLT8D1 GLUL GNPNAT1 GPNMB GPRC5A GPX4 GPX8 GSN GYPC HAS1 HAS2 HBEGF HDAC7 HEG1 HHIP HRH1 HSD3B7 HTRA3 IFI27 IFI6 IGFBP5 IGFBP6 IL6ST ISLR ITGA11 ITGB5 ITM2A ITM2B JDP2 KCNAB1 KLF2 KLF3 KLF4 KLF6 KPNA2 KRAS KRT222 LAMB2 LAPTM4A LEPR LGALS3BP LIMA1 LIMCH1 LOX LOXL1 LRRC17 LRRN4CL LSP1 LTBP1 LTBP4 MAPDA MARCKS MATN4 MBP MCUB MEDAG MESD METRNL MFAP2 MFAP4 MFAP5 MGST1 MMP2 MMP23B MRC2 MXRA8 MYADM MYOF NDRG1 NEDD9 NHSL1 NID1 NOVA1 NPDC1 NPR1 NQO1 NRBF2 NT5E NTM OAF ODF2L OGN OLFML3 OMD ORAI3 OSR2 P4HA2 PALM PAM PAMR1 PAPSS2 PCOLCE2 PCSK6 PDGFD PDGFRA PDGFRL PDPN PHGDH PI16 PIGT PIH1D1 PLA2G2A PLAC9 PLAT PLCB1 PLXDC2 PMP22 POLR2L PPIC PPP1R14B PRELP PRG4 PROCR PRRG3 PRRX2 PRSS23 PSD3 PTGES PTGIS PTHLH PTPRA PXN RAB32 RAB8B RAMP2 RAP1B RBMS1 RCAN1 REXO2 RGS10 RHOA RNH1 RRAS2 RTN4 S100A10 S100A11 S100A13 S100A16 S100A4 S100A6 SASH1 SCARA5 SDC2 SDCBP SDK1 SELENOS SEMA3B SEMA3C SERPING1 SESTD1 SFRP4 SGMS2 SH2D4A SH3BGRL3 SH3BP5 SH3D19 SH3PXD2B SKIL SLC37A3 SLPI SMIM14 SMOC2 SMURF2 SNX21 SPRYD3 SPTAN1 SPTBN1 SRPX2 SSR3 ST3GAL5 STK17A STX12 STX4 STXBP6 SULF1 TAGLN2 TAX1BP3 TBC1D12 TES TGFBR2 TGFBR3 THBD THY1 TIMP2 TLNRD1 TMEM106C TMSB10 TMSB4X TMTC1 TNFAIP2 TNFRSF12A TNXB TPPP3 TPST1 TRIO TRIOBP TSKU TSPAN18 TUBB6 TWIST2 UAP1 UGDH UGP2 VASN VAT1 VCAN VEGFD VIT VKORC1 VSIR WNT10B WNT2 WNT2B YWHAH ZFP36L2 ZNF385A ZYX

Column: 41556_2022_866_MOESM4_ESM.xlsx-10-Unnamed_7
Caption: from nine patients with a neoplasm and nodal FL samples from ten patients (Fig. **1**)  Supplementary Tables 1–23
Genes (204): ABCA10 ABCA6 ABCA8 ABI3BP ABLIM1 ACKR3 ADD3 ADH1B AEBP1 AHNAK AKAP12 ALDH1A1 ANGPTL1 ANXA1 ANXA2 APOD ARHGAP21 ARL6IP5 ASPN BASP1 BICC1 BOC C16orf89 C1QTNF4 C1R C1S C3 CAB39L CBR3 CCDC80 CCN2 CCN5 CCPG1 CD34 CD9 CD99 CDKN1C CELF2 CFD CFH CHRDL1 CILP CLEC2B CLEC3B CLU COL14A1 COL1A1 COL1A2 COL3A1 COL5A1 COL5A2 COL6A1 COL6A2 COL6A3 COLEC12 CPQ CPVL CPXM2 CRLF1 CST3 CSTB CTHRC1 CTSF CTSK CYBRD1 DAB2 DCN DHRS3 DPYSL3 ECM1 ECM2 EFEMP1 ELN EMP1 EPB41L2 F10 F3 FAM180B FAP FBLN1 FBLN2 FBLN5 FGL2 FIBIN FLRT2 FN1 FSTL1 GAS1 GDF10 GLG1 GPC3 GPNMB GPX8 GSN HHIP HSPG2 HTRA1 IGF1 IGFBP6 INMT ISLR ITM2A ITM2B LAMA2 LEPR LGALS3 LGALS3BP LOX LRP1 LRRN4CL LSP1 LTBP2 LTBP3 LTBP4 LTC4S LUM LY6E MAP1A MBP MEDAG MFAP4 MFAP5 MGP MMP2 MMP23B MRC2 MXRA8 MYOC NBL1 NDRG1 NFIX NPC2 NPDC1 NT5E NUCB2 OAF OGN OLFML3 OMD PAM PCOLCE PCSK5 PDGFRA PDGFRL PI16 PID1 PIGT PIK3R1 PLAC9 PLAGL1 PLAT PLBD1 PLD3 PLXDC2 PMP22 PODN PPIC PRELP PRSS23 PSAP PTGIS RAMP2 RARRES1 RCN3 REXO2 S100A10 S100A11 S100A13 S100A6 SCARA5 SCPEP1 SERPINF1 SERPING1 SESTD1 SFRP1 SFRP2 SFRP4 SH3BGRL3 SH3BP5 SKIL SLC29A1 SLIT2 SLPI SMOC2 SPON2 SPTBN1 SSPN TFPI TGFBR2 THBS2 THY1 TIMP1 TIMP2 TNXB TSKU TSPAN4 TSPAN8 TXNIP USP53 VAT1 VCAN VEGFB VIT ZFHX4

Column: 41556_2022_866_MOESM4_ESM.xlsx-10-Unnamed_13
Caption: from nine patients with a neoplasm and nodal FL samples from ten patients (Fig. **1**)  Supplementary Tables 1–23
Genes (149): ABCA8 ABCA9 ADH1B ADM ALDH1A1 ANGPTL2 ANXA1 ANXA2 APOD ATP1B3 BASP1 C16orf89 C1R C1S C3 CCDC71L CCDC80 CCN5 CDKN1C CEBPB CEBPD CES1 CFD CHD1 CILP COL6A2 COLEC12 CPVL CTSF CTSK CTSL CXCL14 CXCL2 DAB2 DCN DHRS3 DNAJB1 DPT DUSP1 EFEMP1 EMP1 FBLN1 FBLN2 FBLN5 FGF18 FGF7 FGL2 FOSB FST FSTL3 FTL GAS1 GAS6 GFPT2 GPC3 GPNMB GPRC5A GSN HAS1 HSPH1 HTRA1 ICAM1 ID2 ID3 IER3 IGF1 IGFBP4 IGFBP6 IL1R1 IL6 IRF1 ITM2A JUNB JUND KLF4 LARP6 LDHA LEPR LMNA LSP1 LUM MAFF MCL1 MEDAG MFAP4 MGP MGST1 MMP2 MSX1 MYC MYOC NAMPT NEGR1 NFKBIA NNMT NR4A1 OGN OLFML3 PDGFRL PDLIM4 PID1 PIM1 PLA2G2A PLAU PLAUR PLBD1 PLTP PODN PRELP PRRX2 PTGDS PTGS2 PTX3 PXDC1 RASD1 RDH10 RHOBTB3 RND3 RTN4 S100A10 S100A13 SAT1 SCPEP1 SELENOP SERPINF1 SERTAD1 SFRP1 SFRP2 SFRP4 SH3BP5 SOCS3 SOD2 SPON2 SPSB1 SSPN TMEM176A TNFAIP2 TNFAIP6 TNNT3 TSKU TSPAN4 TUBB4B UAP1 UBC VEGFD WNT11 XBP1 ZFP36L2 ZNF331

Column: 41556_2022_866_MOESM4_ESM.xlsx-10-Unnamed_19
Caption: from nine patients with a neoplasm and nodal FL samples from ten patients (Fig. **1**)  Supplementary Tables 1–23
Genes (229): ABCA9 ACSL4 ADAMTS1 ADAMTS4 ADM AKIRIN1 AKR1C1 ALDH1A3 AMD1 ANXA1 APOC1 APOD ARC ARID5B ATP1B3 ATP8B4 AZI2 B4GALT1 BAZ1A BCL3 BTG3 C11orf96 C1R C1S C3 C7 CCDC71L CCL2 CCNL1 CDC42EP4 CDKN1A CEBPB CEBPD CEBPZ CHD1 COL15A1 COLEC12 COTL1 CP CRISPLD2 CTSC CTSL CXCL12 CXCL14 CXCL2 CYGB DAB2 DDX21 DDX5 DNAJA1 DNAJB1 DPT EDNRB EFEMP1 EGR1 EIF3J EIF4A1 EIF4A3 EIF5 ELL2 EML4 EMP1 EMP2 ERRFI1 ETF1 FBLN5 FGF10 FGF7 FGFR1 FMO2 FNDC4 FOSB FOSL2 FST FTL FZD8 G0S2 GADD45B GAS6 GEM GFPT2 GLIS3 GNL3 GPC3 GPRC5A GPX3 GSPT1 HAS2 HNRNPAB HNRNPF HSP90AB1 HSPA5 HSPD1 HSPH1 ICAM1 ID2 IER3 IER5 IFI16 IGF1 IGFBP3 IGFBP4 IL1R1 IL6 INSIG1 INTS6 IRF1 JUNB KDM6B KLF4 LAMB1 LDHA LDLR LIFR LMNA MAFB MAFF MAN1A1 MARCKSL1 MAT2A MCL1 MEST MGP MGST1 MIDN MT1A MT1M MT1X MT2A MYC NABP1 NAMPT NCOA7 NEGR1 NFIL3 NFKBIA NGFR NNMT NOLC1 NOP16 NOP56 NOP58 NPM1 NR4A1 NR4A3 NUCLEOLIN OSMR PAPPA PDE4D PEG10 PFDN2 PIM1 PIM3 PLA2G2A PLAU PLAUR PLIN2 PLK2 PLPP3 PLSCR1 PNO1 PNRC1 PPA1 PPIF PRDX6 PRNP PTGDS PTGS2 PTX3 PXDC1 RALGDS RAN RARRES1 RARRES2 RASD1 RBMS1 RDH10 REL REV3L RGS2 RHOBTB3 RHOU RND3 RPF2 RSPO3 SELENOP SFPQ SGK1 SLC2A3 SLC4A7 SMAD3 SOCS1 SOCS3 SOD2 SPART SPHK1 SPOCK1 SPRY1 SPSB1 SRGAP1 SRPX SRSF2 SRSF3 SRSF7 SVEP1 TAF1D THBS1 TMEM176A TNFAIP2 TNFAIP6 TNFRSF12A TNFSF13B TOP1 TRIB1 TSHZ2 TUBB4B TXLNG UAP1 UGCG UPP1 VEGFA VIM WDR43 WNT11 WTAP XBP1 ZC3H12A ZFP36 ZNF331
